Source: Rummagene, which extracts columns of genes from supplementary tables. Genes are given as human symbols even where the study used another organism, and not in the table's order.

Genes (12): KRT13 KRT14 KRT71 KRT78 KRT24 KRT3 KRT80 KRT79 KRT23 KRT15 KRT76 KRT17
Column: main.nxml--gene_name
Caption: in tumor compared to normal epithelium, consistent with a loss of squamous cell differentiation (**Table 2**)  Expression changes of selected Keratin genes pertaining to squamous differentiationKRT76KRT71KRT24KRT3KRT78KRT23KRT13KRT80KRT15KRT79KRT14KRT17

Genes (618): CD177 DAPK2 FBLIM1 C2CD2L SLC25A16 SDC4 BCL2L11 CENPC CC2D1A EHD2 CDK6 FKBP3 ACSS1 AHR WDR37 MAP1B CYP27C1 GPX3 RHCG PFN1 PLXDC2 MICAL1 MFSD6 MOB1B PLA2G4F MYO1F CASZ1 ASXL1 PLA2G4E PPM1H STOX2 CCDC6 INF2 ARSD SPRY1 EHF POF1B PCDHGC5 FN1 DCBLD2 B3GNT3 ATP12A GMPS HMGN1 TIMP3 SMCHD1 BHLHE41 CLDN7 RNF125 SERPINH1 ADAM28 SLC44A2 KRT23 CEP135 QSOX1 EID1 LY6E PNPLA7 PITPNM3 BICC1 CYB5R4 TLR3 SIGMAR1 SRF SEMA3C MIMS2 GAS2L1 STEAP2 CALD1 DIPK2A FAM20C PRDX2 STK10 GALNT10 VCAN ATP10B BGN RRM2 HPGD ETV5 RNF13 ARHGAP29 TMEM229A FNDC3B PHLDB3 AFDN EPB41L1 KIF21B PLEKHO2 FBLN1 RIOX2 NRG1 PMEPA1 TMEM40 CTTNBP2 EREG SLC12A4 COL5A2 HSPA2 UNC5B RARG GHR GALNT12 EPS8L1 ABLIM2 TMEM127 ACP3 COA8 ALPL CPEB4 GPCPD1 LRIG1 OAT KLC3 KRT3 CEMIP2 PTPRU NAPG KLK13 RILPL2 NAA60 DPYSL3 SLC2A3 MLLT6 COMMD8 SMAP2 MCM6 SUSD2 PTPRZ1 TBC1D1 ABLIM3 ANO9 TPMT NFYC SCNN1A DSE JCHAIN TMEM9B KCTD10 RIMBP2 FRMD4B ECT2 GGTA1 DUOX1 TTC22 ADCK5 SDR16C5 TSC22D3 RASGRP1 USP46 KRT78 XIAP LRATD1 RNASE4 CD276 HLF MIER3 ZNF185 ATP8B4 GGH RIPK4 MUC20 ERBB3 CD82 EVPL OLFML2B GRIN2C DUSP1 RASA3 LAMB4 PLAU SPTBN2 NEK6 THBS1 LRRC4 RELN PADI1 TCFL5 GM2A TRAPPC6A PLEK2 IPO11 POLQ TPRA1 CCDC9B NEBL USP54 NBL1 CES1 DOCK4 AQP5 SCAND3 CNOT9 ELF5 SATB2 IMP4 ANKRD35 OAS2 TFRC TNPO1 KRT79 DRG2 PAX9 GIMAP4 RMND5A SPP1 NIN BPI PARP15 PIM1 LIF UTP23 INSIG1 CPE KRT17 GBP5 TEX10 ACVR1 FADS3 NYAP1 NT5DC2 FRYL ABCA5 SOD2 HMBS EPB41L3 CIP2A DSG1 LYPD3 FAT1 FRY CSF2RB TRIM29 PHLDB2 RAD23A FRMD4A RAB8B MALT1 DMPK TPGS2 GMPR2 NDC1 FAM3B CSRP2 SESN2 CHSY1 AMDHD1 IRS1 CHRAC1 CLU SMPDL3B OSGIN1 USP25 EPN2 ALDH3A2 GLI3 SMPDL3A ACE2 ACTN1 STIP1 MGAT3 ANAPC1 ZC2HC1A THOC3 RNF144A SSBP2 MMP1 GPD1L NME1 CYP4V2 CASP4 IFI35 PGAP3 CCDC88A RGS2 ABCA13 STN1 CCM2 OTX1 TNIK FXYD5 RERG PAM ENDOU PPT2 CYP2S1 MAGI3 ADGRF5 BNC2 ARSF PLCD1 HOPX GAS6 FGFR3 HSPH1 COL16A1 FBN1 JAML COMMD7 KLF3 MCM2 B3GNT5 ZEB2 MNAT1 NFIC RPS6KB2 TRIM6 ATP10D MTCL1 SPSB3 DCLK1 ANKK1 ZNF146 TMEM184A SLPI ALDH1A3 POSTN ATP6V1C1 IL33 KRT80 EXO5 ITM2C NRP1 PALM SAMD12 RASAL1 FIP1L1 PJA1 MPP7 KANK1 WARS1 MAML3 BCL11B CLOCK FKBP9 DERL1 TNPO3 RASEF TMED4 GRB7 CD55 DPH7 SLC45A4 PLBD1 MIEN1 ANO6 GNE STARD13 PROM2 TFPI2 CORO2A RECQL5 KCTD1 ZNF7 NCOA1 PLA2R1 KRT71 PDLIM2 MED4 WLS CNN3 RAD21 IL1RAP SAMSN1 WDR91 PNPLA2 KIF11 CTTNBP2NL NT5E SACK1G QTRT2 DUSP6 FGL2 EDNRA NCAPG GLUL TFDP1 KRT13 KIF21A ITGA3 FGFBP1 GDA FER UXS1 NAA50 ZNF570 ROR2 IFNE KLF4 NUDT4 TMEM79 BRCA1 PPFIA3 LGALS3BP HK2 ARHGEF11 OXCT1 MUC1 TAF8 PLOD3 NAPRT SRP72 CAMK1D GALNT2 PTHLH AQP3 CTDSP2 CCDC78 FMN1 UBA6 SLC11A1 EMP1 EHD4 TP53INP2 EFHD2 FAM111B ELK3 KRT24 VSIR SLC68A1 EXOC1 SERPINE2 LYN CASP8 SLC24A3 ARHGAP39 HSPG2 TGM1 SOX9 SOCS5 CTSC IGF2BP2 TSHZ2 CTSS RNF19A USP20 RAPGEFL1 CLINT1 BACE2 COL12A1 PTPRG IGFBP5 MYH14 CLTB GSAP AMACR ADGRE5 PARD3B CHAF1A EPB41L2 RBM14 NDRG2 ADM DLEC1 DUSP22 PLXND1 CREB3L1 SLC37A2 DUOX2 A2ML1 EHBP1 ENPP3 TNNI2 ACVR2A COLGALT1 TREH BIRC3 OCLN MAOA TPM1 SCEL UNC13D MARK1 CD63 DHRS4 FEZ2 IGFBP7 CAV2 RPTN PER2 MAGI1 ALDH18A1 PDLIM1 AP1G2 NEDD4L MYBL2 LAMB3 CGN TCHHL1 ESYT3 PPL ADGRG6 TIGD7 PSMA3 HSPB8 TMC4 CDCA8 SLC23A2 MYOF ITGAV STARD5 SH2D5 B4GALNT3 HLTF KLF10 PRKAG2 FANCD2 FAM53C PCARE MPZL2 MMP14 PRXL2A DISC1 SETD6 REXO4 HMOX1 TINAGL1 DHRS2 KCNC4 MTUS1 HTRA1 CRACDL CNST C1S PRRX1 DIP2C CLIC3 ARL13B MPP1 NFIX NAV1 LAMA3 LTBP1 NOP58 MOCS1 S100A14 COTL1 PON2 KIF23 ZNF510 COL5A1 RAPGEF3 HAVCR1 FBP1 EPHA1 EXPH5 SLC39A9 KLHL2 COL6A1 CCNDBP1 SLC5A9 CBR3 ATP13A4 GPSM3 FAM3D TMT1A ANXA4 SMURF1 OTULIN RHBDF1 CPAP EBAG9 HSP90AA1 NIPAL4 PATL1 CFL2 HIVEP3 SH3D19 DDIT4 SHROOM3 GSDMD SPINK5 EYA2 PLEKHG6 OLFML2A ANLN VSIG10L EPHB3 ADRB2 ROR1 S100A8 DENND3 ATP1B1 E2F7 RHOV RUFY3 CADM4 CABP7 DMRT2 LRP8 TMPRSS2 SH2D3A SLCO4A1 SLBP DUOXA1 MOGS ZBTB6 AIF1L SLC16A14 GDPD2 KRT76 KRT15 PLEK SASH1 EIF2AK2 NEDD9 EXOG ABHD12 EPHX2 SQLE ACOT7 DBF4 ARHGAP31 LMO7 MGLL E2F8 TACC3 EPN3
Column: mmc2.xlsx-significant_genes-Unnamed_7

Genes (241): IRAG2 TENT5B CPEB4 BEND7 PKNOX2 CTTNBP2 PLEKHN1 ZNF790 CITED2 EPHX3 ELF3 GGT6 ENDOU ARSG RPTN EPS8L1 TCP11L2 EHF RELN KRT13 SEMA3G SPRR3 MPZL3 NYNRIN SCNN1B VSIG8 LAMB4 SLC25A23 PLEKHA6 TMEM125 TP53INP2 EHD3 DUOX2 TGM1 PPM1K GPX3 HOPX ALDH2 ABHD14B ZFP3 MAML3 KLF4 TESC EPHX2 FAM3D C1orf116 ZNF582 ZNF667 CABLES1 A2ML1 MEIS1 EPHX1 CCDC125 KAZN CNFN TRIM63 SYNM MGLL ABCA5 ADAMTSL3 FAM3B RRAGD CDON CLDN7 GRHL3 SOWAHB ACSS3 GALNT12 LLGL2 NDRG2 PDCD4 CRNN CCNG2 EXPH5 TLE2 HAL GPT2 CX3CR1 CGNL1 BSPRY NPDC1 IL33 TGM3 MYBPC2 SYT8 SLC25A42 CCL28 DUOX1 PALM LYPD2 SCNN1A GLUL NOXA1 ANXA9 COBL PDZD2 SCN2B CYP4F22 DOP1B MYH14 CNTN4 ATP12A UBL3 PPL EMP1 PDLIM2 PNPLA7 KANK1 CCDC9B IQGAP2 TRMT9B NEBL SPINK5 NFIX CLIC3 KALRN PRSS27 MAGIX KRT24 PALMD KRT4 CGN KRT23 RORA TTC22 ABLIM2 PDZK1IP1 PLEKHG6 SH2D4A LDOC1 FOSB CFTR NDUFS7 ROR1 SLC37A1 RAB11FIP1 KRT78 SASH1 MUC20 AGFG2 KRT80 RERG GNE ATP10B PAX9 MGAT4A DOCK3 KRT3 TMEM184A RNF125 SSBP2 TTC21A GMPR ELOVL4 SLC25A25 PLA2G3 KIT MUC4 ABLIM3 RHCG LIPH FRY SULT2B1 CLCN4 AQP3 RASAL1 SLC16A9 CHAC1 AGR2 TMPRSS2 EYA2 MSRA KRT76 PBX1 PEG3 AQP5 EPM2A CD24 SLC19A3 MPP7 VSIG10L MAGI1 BNIPL GPD1L RGMA DLG2 SLC24A3 SYNGR1 TPCN1 PLIN4 SNED1 LMO7 NBEA TMEM40 STX19 ANKRD35 MCF2L GSTA4 TNNI2 PADI1 OCLN SESN1 LGALSL PHYHD1 SDR16C5 RNASE4 ROBO2 HPGD SLC16A7 ZNF677 AIF1L ATP13A4 PPFIBP2 SLC6A17 EPB41L1 CAPN5 ELF5 SHROOM3 ARHGEF26 POF1B SETMAR PLBD1 HLF N4BP3 TMT1A LIFR FLT3 CLYBL KLK13 ACP3 SATB1 FOXO4 SCEL USP54 MAGI3 TTC9 ERBB3 GPRASP1 GCNT3 MUC15 BOC
Column: mmc4.xlsx-LeadingEdge_down-Hs_HGNC

Genes (257): ARHGEF26 PALMD AQP5 IQGAP2 TRMT9B CNKSR3 ZFP3 ANKRD35 RAB11FIP1 TTC9 ZNF562 MGAT4A SNED1 MCF2L FAM3B CGN ELF3 SHROOM3 CCDC125 PPFIBP2 C1orf116 ABLIM2 EHF SULT2B1 IPCEF1 KRT80 NDUFS7 TENT5B CYP4F22 STX19 KRT24 EPHX2 MYO5B KLF4 SLC25A23 SCEL SASH1 NUDT4B PRSS27 PDZD2 SYNGR1 CNTN4 PAX9 TGM1 PALM COBL ERBB3 SLC16A7 SLC37A1 GPT2 LIPH PLEKHG6 PHYHD1 RPTN ADAMTSL3 ZNF667 BEND7 ZNF561 CPEB4 ZNF677 LAMB4 EPHX3 FAM3D CTTNBP2 TRIM63 TESC PADI1 TTC22 CX3CR1 KIT HAL RASAL1 BOC TMT1A PEG3 HLF RORA PBX1 CLCN4 SYNM EXPH5 MUC4 SLC6A17 KANK1 CGNL1 MEIS1 SPRR3 A2ML1 TLE2 CNFN RELN ATP12A HPGD TMEM40 TMEM125 SCNN1A ATP10B ZNF426 PPM1K ROBO2 FOXO4 SOWAHB N4BP3 PLBD1 PLA2G3 TNNI2 ZNF790 AQP3 OCLN GMPR KALRN VSIG10L PDLIM2 IRAG2 AQP1 SLC19A3 SESN1 SDR16C5 SETMAR SLC24A3 MUC20 ABLIM3 MSRA ENDOU GGT6 MAML3 ATP13A4 MAGIX GRHL3 EPM2A ARSG KRT23 EHD3 ACSS3 MUC15 DUOX1 KRT78 ZNF266 CCDC9B RERG MYH14 LGALSL GSTA4 TMEM184A SLC25A42 FAM25G BSPRY GCNT3 GSTA5 EPS8L1 TTC21A GLUL FRY CLYBL MAGI3 DUOX2 VSIG8 PNPLA7 LMO7 LYPD2 KAZN RGMA ELOVL4 ROR1 ABHD14B PDCD4 ELF5 CITED2 SCN2B PDZK1IP1 CLDN7 MGLL FOSB SEMA3G GPRASP1 GPD1L CHAC1 ABCA5 TPCN1 LDOC1 SLC16A9 CCNG2 LLGL2 SH2D4A NPDC1 AGFG2 ACP3 DOCK3 CCL28 GSTA3 PLEKHA6 KLK13 CLIC3 DLG2 SCNN1B MPP7 CDON KRT4 MAGI1 MPZL3 TCP11L2 NOXA1 NUDT4 KRT76 ALDH2 GNE LIFR PPL PLIN4 RNASE4 NFIX AGR2 GSTA2 HOPX IL33 CD24 SSBP2 EPHX1 EYA2 NDRG2 SATB1 POF1B DOP1B BNIPL SPINK5 RNF125 FLT3 FAM25A USP54 ANXA9 EPB41L1 GALNT12 EMP1 SYT8 UBL3 AIF1L TMPRSS2 ZNF582 PKNOX2 SLC25A25 CABLES1 NYNRIN TGM3 PLEKHN1 GPX3 NEBL RHCG KRT13 FAM25C GSTA1 RRAGD NBEA KRT3 CAPN5 MYBPC2 TP53INP2 CFTR
Column: mmc4.xlsx-all_genes-CRNN

Genes (264): NRG1 SLC11A1 ANLN SLC26A6 LAMB3 ITGA6 NDC80 ACTN1 KIF18B CYP27C1 KIF23 MCM10 SORL1 FXYD5 MCTP1 C1orf74 ADAM8 CENPF TRIB3 CHEK1 OLFML2B MCM2 COL3A1 SPP1 SLC7A11 DTL CEP55 DLGAP5 TRIP13 MICAL2 ESCO2 ZBP1 CTSK UBE2C ITGA3 SNX10 PTK7 FLRT2 P4HA1 CBX2 CLSPN CDCA3 GALNS RAD54L CENPL PPP1R18 LRRC8C SKP2 DEPDC1 MMP13 FAT1 PLXND1 KRT17 EIF2AK2 RNASEH2A PLAUR COL12A1 GBP5 RAD51 TINAGL1 NCAPH LAMB1 SLC16A3 LOXL2 HIP1 NRP2 FBLIM1 CXCL10 KIF14 BCAT1 POLQ LTBP1 FNDC3B MARCKSL1 RSAD2 ROR2 SERPINE2 HSPG2 FIRRM ITGA5 GINS4 SLC7A5 SPAG5 TPST1 SPARC PANX2 MMP12 CD300LF SH2D5 IFIT1 CDCA4 NDRG1 TNFRSF12A ECE2 IL7R WARS1 TTK TRIM59 E2F7 PLOD1 LRP12 CAV1 MB21D2 RIGI TFRC PTHLH TCP11L1 NCF2 PLK1 OASL MMP11 AURKB TTYH3 SLC16A1 PTPRZ1 LAMA3 CDC6 CAV2 HMGB3 SHCBP1 COL6A2 HK3 DOCK5 FKBP9 POSTN NUF2 HOMER3 FADS2 TACC3 PLEK2 CDK1 TK1 H2BC11 FBN2 PLAU KIF20A MMP1 ABCC5 COL16A1 FLNA ADA AURKA NAV1 APOE SQLE CCNB2 AQP9 LAMA4 CDCA8 FADS3 CDK6 HTRA1 DDIT4 XAF1 COL22A1 KIFC1 TFPI2 FLRT3 COL6A3 OAS2 ECT2 NCAPG TNC IFIT3 HMMR FANCI HOXD8 APOC1 APBB2 COL5A1 ITGAV IL2RA PRC1 SLC19A1 DIAPH3 PHLDB2 FOXM1 IFI35 PLA2G7 PLK4 VAV2 CDT1 COL1A2 CTSC MYH10 CEP72 PLOD2 FMNL3 CCNB1 SERPINE1 PMEPA1 DEPDC1B IFI30 CDC20 BGN SEMA3C RNF217 COL4A1 NPNT UHRF1 MYBL2 MMP2 ITGB4 THY1 COL6A1 CDH24 MTBP CENPE DCBLD2 CCNE1 CHST11 SULF1 ALG3 RAD51AP1 CDCA5 TAF1A AGRN MCM7 COL7A1 IL1A SPAG4 THBS2 WDHD1 TMC7 BRCA2 COL5A2 PLOD3 ZNF697 OSM GALNT2 COL1A1 HERC5 FKBP10 GINS1 ITGB6 PGF COL27A1 TONSL CCNA2 IGFBP7 SERPINH1 LAMC2 CLEC4E COL4A2 TPX2 IGF2BP2 MARK1 IER5L AEBP1 CDCA2 CD276 IFIT2 PDPN KLHL5 RELT NID1 ARSJ MMP14 ATAD2 HJURP FN1 ADM VCAN BASP1
Column: mmc3.xlsx-LeadingEdge_up-Hs_HGNC

Genes (300): ANKRD36C NPNT CD276 IFI35 IL2RA CD300LF DLGAP5 KLHL5 IFI30 ZBP1 MARK1 FN1 HK3 CEP55 MMP2 CENPL RELT RAET1G RNASEH2A SERPINH1 APOL3 LILRB5 CTSC PTPRZ1 FKBP9 NCF2 APOE DDIT4 ABCC5 SLC11A1 SORL1 FCGR3B FLRT2 PTHLH NCAPG COL6A1 CEP72 SH2D5 OLFML2B PANX2 SPARC GINS1 CYP27C1 CDC6 POLQ MCM7 CDCA3 KIF18B H2BC11 HOMER3 SLC16A3 PLOD2 MMP13 LILRB3 CDCA5 FNDC3B CBS TFRC ROR2 APOC1 OAS2 TAF1A FADS3 VCAN IGF2BP2 CXCL10 KIF23 CENPF LILRB4 COL5A1 HSPG2 MMP1 PDPN IER5L RAD51 TTK TMC7 SULF1 COL3A1 FLRT3 MCM2 ITGB4 ANKRD62 LRRC8C TACC3 AEBP1 UBE2C P4HA1 COL5A2 NDRG1 PLEK2 KRT17 C1orf74 HMGB3 TFPI2 SPAG4 BRCA2 WDHD1 HOXD8 HTRA1 AQP9 USP18 COL6A3 ITGA5 SERPINE2 PLAU EIF2AK2 STEAP1 PILRA SLC19A1 CDCA8 FOXM1 COL12A1 TONSL RAET1L LOXL2 APOL1 RIGI ARHGAP11B PGF PILRB ACTN1 MCTP1 PLK1 DEPDC1B TRIB3 ULBP3 CDCA2 FAT1 LILRA6 VAV2 CDK1 ARSJ TRIP13 LTBP1 SHCBP1 ANKRD20A1 DOCK5 CTSK ADM PTK7 SLC7A11 RAD51AP1 MICAL2 COL7A1 FXYD5 THBS2 IFIT3 BGN KIF20A SPAG5 TCP11L1 MARCKSL1 UHRF1 FBN2 PMEPA1 CDCA4 SKP2 TRIM59 OSM BCAT1 LRP12 MMP12 CAV1 COL22A1 PLK4 ZNF697 IFIT2 CLEC4E RSAD2 TNFRSF12A NAV1 CCNA2 COL16A1 WARS1 ITGA6 DEPDC1 TTYH3 GBP5 APBB2 ECT2 TPST1 FANCI PLOD3 TNC ULBP2 ADAM8 ITGAV ANKRD36 CBX2 BASP1 THY1 ECE2 LAMB1 RRM2 FLNA KIF14 SLC26A6 LILRA5 COL4A1 LAMA4 ATAD2 GALNT2 PLAUR CCNE1 KIFC1 COL6A2 HJURP AURKA NRP2 IGFBP7 IFIT1 LILRA4 DTL FBLIM1 LAMA3 ALG3 ANKRD30BL COL27A1 POSTN ANKRD18A ITGB6 CHST11 CDK6 ANKRD30B SEMA3C PLA2G7 PLOD1 SNX10 ANKRD36B CHEK1 COL1A2 XAF1 APOL4 SERPINE1 CDH24 GINS4 NCAPH FMNL3 MMP11 TK1 FIRRM NID1 COL1A1 HIP1 SLC16A1 MTBP PLXND1 SPP1 RNF217 ESCO2 PHLDB2 MB21D2 TINAGL1 HERC5 IL1A CCNB1 COL4A2 FCGR3A CDC20 GALNS ADA NRG1 ANKRD30A LAMC2 NUF2 NDC80 PPP1R18 APOL2 LAMB3 ARHGAP11A SLC7A5 HMMR MYH10 DCBLD2 MMP14 IL7R MYBL2 TPX2 RAD54L OASL MCM10 E2F7 AURKB STEAP1B CLSPN ANKRD26 PRC1 CENPE ITGA3 CDT1 FKBP10 AGRN CAV2 SQLE CCNB2 ANKRD18B ANLN DIAPH3 ULBP1
Column: mmc3.xlsx-all_genes-FADS2

Paper: PMC7642746
